Paper: PMC10619323
Gene lists read by software from the paper's tables and supplementary files (Rummagene). Names were converted to human gene symbols, whatever the organism studied; row order is not kept.

Column: 12935_2023_3102_MOESM3_ESM.xlsx-Heatmapt_-_Transcriptome-Unnamed_1
Caption: canonical pathways. The nCounter gene expression analysis identified 56 differentially expressed genes (Suppl. File **S1**)  Supplementary Material 3
Genes (56): FGF14, CEBPA, COL3A1, ENDOG, FANCE, NUMBL, EP300, UBE2T, PPP3CA, PBX3, HOXA11, WEE1, ITGA3, DUSP8, BAMBI, KITLG, SPRY1, BMP4, MMP3, CDKN1C, GAS1, MYC, KIT, COL5A1, PTCH1, TNFAIP3, COL5A2, MAP3K12, SF3B1, COL27A1, SOS2, KAT2B, MLH1, DKK4, RPS27A, MAP3K8, POLR2J, ETV1, SOS1, FANCC, NTF3, LIFR, CASP3, ATRX, ALKBH3, ARID1B, RIN1, SETBP1, JUN, POLR2D, INHBB, FZD7, HDAC2, CDC14B, PRKCB, FEN1

Column: 12935_2023_3102_MOESM3_ESM.xlsx-Heatmap_-_Proteome-Unnamed_1
Caption: canonical pathways. The nCounter gene expression analysis identified 56 differentially expressed genes (Suppl. File **S1**)  Supplementary Material 3
Genes (42): CAPRIN1, TPM1, FHL2, ZYX, SF3B3, HNRNPA2B1, HMGB1, CTSA, OTUB1, KIF5B, EIF4G1, EIF4A2, FUBP1, DBN1, PSAT1, COL3A1, TCP1, UBE2V1, HSP90B1, VIM, TPM2, MYH11, VCL, HYOU1, SNRPD2, NOP58, EZR, DYNC1H1, CDK1, PEBP1, FLNA, CAPN1, ACTA2, LMNA, RDX, ACTN4, DDX17, IARS1, EIF4A1, U2AF2, WARS1, TRIP6

Column: 12935_2023_3102_MOESM3_ESM.xlsx-Common_Protein_Genes-Mass_Spectrometry
Caption: canonical pathways. The nCounter gene expression analysis identified 56 differentially expressed genes (Suppl. File **S1**)  Supplementary Material 3
Genes (503): RPL10, EIF5A2, EIF4A1, TXNDC5, PRKCG, ARHGAP1, MYG1, ADH5, GAPDH, POTEE, SLC1A5, HDGF, SNRNP200, HNRNPH3, PDIA4, SOD1, DPYSL2, SCP2, PSMC3, RPSA, DDX5, RPS15A, PRMT1, FABP4, TLN1, SUB1, AIMP1, STAT1, TARS1, PRKCSH, RPL23A, PPM1G, WDR5, EZR, OTUB1, RFC5, RPS6, PSMA6, RPLP2, CAPZA2, HSP90AB1, CPSF6, HSPA5, RCC2, RPL23, RACK1, ANXA3, SNRNP70, VARS1, SPTBN1, RPL5, SEPTIN9, NACA, TTC1, PSMB5, NUMA1, PRDX5, HNRNPR, VPS35, SNRPD2, EEF1D, TUBB4A, PARK7, DEF6, UBE2N, FXR1, HNRNPUL2, PGM5, KPNB1, PSMC4, RUVBL2, CSE1L, RPS3, ECHS1, HNRNPD, PGK1, CLIC4, DNAH17, SMC3, SERBP1, EEF1B2, PPP1CB, TCP1, DRC3, MYH10, MAPRE1, GDI1, EMILIN1, WARS1, RRM1, PRDX4, CA2, ADAR, PARP1, HYOU1, RPS18, H2BC3, FLNA, PUF60, RPS24, EIF2S1, MATR3, MCM2, PDIA6, ALB, DDX21, SHMT2, KLC4, EIF3A, SF3A3, LMNB1, FASN, RBBP7, COPS4, PAICS, PPA1, EML4, P4HB, HNRNPLL, A2M, LGALS1, KHSRP, CALM1, H4C1, PSPC1, ADSS2, SLC25A5, EIF4A2, SRSF7, CYCS, VAC14, HSPA8, PPP2CB, RPL27, TPD52L2, ZYX, SUPT16H, RPL7, VCL, NAGK, RPL8, RPS16, CLTC, MTA2, YARS1, RCN2, STRAP, CDK1, CAND1, RPS12, SFPQ, USP5, PPIA, ATP5F1B, ACIN1, CCT6A, CCT8, VAT1, DDX42, P3H1, CTSB, PLOD2, GARNL3, ACTR3, EIF6, HSPD1, SARS1, AHCY, DDX6, GFPT1, FKBP10, GARS1, PDIA3, EEF1G, RPS11, PRDX6, ACO2, GDI2, AP1B1, MSN, CBX5, SPTAN1, UGP2, PRDX1, RPL7A, PSMD13, CTSL, SEPTIN2, IPO5, GC, ACTN1, IPO9, RNH1, DHX15, LMNA, C1QBP, PTBP1, GSPT1, RPL18, PLAT, ACLY, PSMC1, HNRNPA2B1, RPL10A, GPS1, ACTN4, COPB1, ALDOC, RPL3, GPI, HSPA1L, GLOD4, RPS4X, VBP1, HSPA4, TRIP6, PSMD2, LDHB, RAN, EFTUD2, MDH2, CAPRIN1, STIP1, SRSF3, ADD3, SH3BGRL, CALU, UBA1, DKC1, ENO3, RPLP0, MAP4, TRIM28, SND1, HSPA9, MCM5, RPL13, RAB5A, PCNA, WDR1, CS, YWHAE, YWHAQ, TKT, FTO, RTN4, NASP, SAE1, MTHFD1, RPL30, RPL21, NUDC, PPP2R1A, CFL1, PRDX2, CDC37, TUBB2B, ILF2, TNPO1, HNRNPH1, AKR1B1, CCT2, LDHAL6A, RPS19, RPS17, PSAT1, RPL12, HDLBP, CCT4, LDHA, CBR1, CALD1, TUBB, PRPF19, EIF3D, G3BP1, MDH1, DDX3X, DIS3, CCT3, PDCD6IP, RPL19, TBC1D13, RPL22, DCTN1, EIF4A3, MCM6, SH3GL1, PRPF8, VIM, ENO1, CAPN1, ATXN2L, COL3A1, CANX, FUBP1, RPL4, KCTD12, CACYBP, EFCAB11, UBE2K, RAB1A, JPT2, RBM14, RPS3A, ASB3, MANF, TUBA1C, HNRNPL, PTGES3, HSP90B1, ATIC, CAPZB, HNRNPDL, PFAS, PSMD3, XRN2, GLUD1, HNRNPF, NME1, EIF4G1, PFN1, SF3A1, PSMC6, TPM1, CORO1B, PSMC2, MSH2, RTRAF, CNDP2, RPL32, FLNB, ARHGDIA, GSTP1, RPS8, U2AF2, RPS13, IMPDH2, RPL36, CCT5, CSTF2, NME2, FABP5, RTF2, MYH11, DDX1, HSP90AA1, MOB1B, GANAB, DBNL, DBN1, NPM1, RPL35A, GSN, RDX, HSD17B10, FLNC, RTCB, ATP5F1A, PHB1, SART3, ATP6V1A, YWHAZ, RPL18A, MSH6, ZFR, CLTCL1, COPA, MYH9, EIF3B, CLIC1, XPO1, SSB, UBE2V1, PKM, QARS1, ASNS, KIF5B, PSMA1, DYNC1LI1, YWHAB, ADD1, RUVBL1, EPN1, TXLNA, NQO1, H3C1, DDB1, ALDOA, ARCN1, PSMD1, VCP, TAMALIN, SQLE, ACP1, XPNPEP1, HNRNPM, EEF2, EPRS1, EIF4H, SH3BP1, HSPA1A, KPNA2, AARS1, PGD, DHX9, TRAP1, DARS1, PSMD14, PAFAH1B1, UBE2I, DDX17, PYGB, ANK3, TPI1, HNRNPA3, ACTA2, PTGIS, CAP1, SRRM2, RPS2, NONO, RPL14, TPT1, STARD9, PEBP1, PSMB2, IARS1, GSTM3, SAFB, EEF1A1, ANXA6, RPL27A, MAGED2, NUCLEOLIN, FEN1, XRCC6, MCM4, MCM3, HNRNPC, SERPINH1, RPL9, HADHA, NEFM, ANXA5, RPL13A, PGAM1, LRPPRC, HNRNPAB, ACTL6A, PHGDH, APEX1, HMGB1, GRIPAP1, COPB2, COPG1, DUT, HSPE1, PRKDC, KHDRBS1, ACTN2, DPYSL5, DLD, TPM2, HSPH1, XRCC5, ERH, SYNCRIP, ARHGAP33, NSUN2, HNRNPK, ERP29, PCBP1, ANXA7, ILF3, RPS7, EIF3CL, RPA1, CTSA, SLC25A3, EPS15L1, KARS1, LAMP2, AKR1A1, ACTG1, NAP1L1, FKBP4, STMN1, PPIB, FSCN1, LASP1, TRRAP, INA, CCT7, PLIN3, API5, PSMC5, NOP58, DYNC1H1, HCFC1, PNN, HNRNPU, FHL2

Column: 12935_2023_3102_MOESM3_ESM.xlsx-Common_Protein_Genes-Nanostring
Caption: canonical pathways. The nCounter gene expression analysis identified 56 differentially expressed genes (Suppl. File **S1**)  Supplementary Material 3
Genes (769): MAP3K12, IGFBP3, PTCH1, ACVR1B, FGF5, DUSP8, RBM45, TLR4, MTMR14, BCL2A1, SOCS2, CASP9, RAD50, NOG, FGF3, RAD51, ID2, DLL1, CEBPE, CASP10, NOL7, TRIM39, ATRX, PBRM1, CRLF2, TNFAIP3, NOTCH2, PPP3CB, IL12RB2, MDC1, HSPA2, JAK1, FGF17, RFC4, AKT2, ERCC6, SFN, PRKAR2A, ITGB8, FGF10, H3-5, DKK2, CACNA1E, IRS1, CCND2, CBL, CASP7, EIF4EBP1, CDKN1A, EPHA2, CDC7, NOTCH3, CCNE1, SOX9, HES1, STK11, CTNNB1, THBS1, LEP, PLA2G4A, PITX2, GNG12, FGF13, MET, PTPRR, ARMH3, TTC31, TGFB2, PIK3CG, GATA1, KLF4, IL13, GAS1, ZNF143, LEFTY1, LEFTY2, RAC3, KRAS, TET2, SMAD3, KITLG, NF2, KDM5C, CCNE2, GNAS, CHUK, NFKB1, PIK3CA, GPC4, LAMA1, FGF18, GRIA3, RPS27A, PLA2G4C, ETV4, IL1RAP, PPP2R1A, ITGB6, MAML2, GDF6, COL1A1, IL1R1, CHAD, SF3A3, CDKN2A, NFKBIA, DTX4, PAX5, CLCF1, CDH1, CAMK2B, STAT4, MMP7, ARID1A, VEGFA, COMP, NRAS, CACNB2, LFNG, CCND3, COL11A1, TLR2, ARID2, VPS33B, GRIN2B, FGF21, CDKN2D, GRB2, KMT2D, WNT5B, LAMB3, AMER1, NR4A3, NUMBL, FGF14, SPRY1, PDGFA, POLD4, B2M, DUSP6, RHOA, IL1A, WEE1, NODAL, JAG1, MPL, SETBP1, WIF1, ERCC3, EDC3, EGFR, LRP2, FZD10, CACNA2D4, HNF1A, ZNF384, GNGT1, JAG2, ACVR2A, SMAD2, RIN1, TMUB2, WT1, MCM2, HDAC6, SKP2, PBX1, PIK3R2, SKP1, NOS3, PML, COL6A6, CREBBP, FZD7, HHEX, ATM, RASGRP1, DUSP10, NBN, RNF43, IL2RA, MCM5, RASGRF1, FGF4, ATR, PIAS1, SP1, THBS4, IFNA17, DLL3, SMARCB1, SMAD9, LEF1, PTPN11, LIG4, FCF1, COL4A6, DKK4, IL3RA, CACNA1H, PRKDC, COL5A2, NFE2L2, SYK, EYA1, PLA2G3, DDB2, RB1, FGF16, MNAT1, TTK, MAP2K2, NGFR, WNT11, PRKAA2, LAMB4, MAD2L2, MEN1, PTCRA, EFNA2, EPO, FLNC, TCL1B, NTF3, IL1B, CDC25B, RELA, PLCB1, SPRY2, STAT3, HDAC1, SIX1, BDNF, BRCA1, AKT3, CCNB3, WNT6, FANCA, RASAL1, FGF6, HSPA1A, IFNA2, SFRP4, CACNB3, NASP, NTRK1, VEGFD, MAP3K20, TLX1, HOXA11, ACVR1C, MAPK8IP1, CARD11, FOS, MAP2K4, TBL1XR1, COL3A1, TPO, CREB3L4, PIK3CD, NUPR1, PRKAR1B, TGFB1, NF1, HDAC5, LAT, EIF2B4, SETD2, WNT2B, LAMC2, FZD2, SMC1B, SOCS3, HDAC3, SHC2, AFDN, KIT, PLCE1, CACNG6, TMPRSS2, TNF, EGF, KAT2B, MAP3K8, EZH2, CDK6, UTY, NCOR1, IL19, IL5RA, SUV39H2, PKMYT1, GTF2H3, EP300, WNT10B, FGF12, PTPN5, DHX16, PBX3, DUSP4, ARNT2, CCR7, IGF1R, DUSP5, AR, SMC3, MAPK8IP2, CDKN2B, MCM4, PPARGC1A, CDK4, CHEK1, TSC1, ZIC2, ERBB2, MTOR, ITGB3, HSPB1, MPO, INHBB, PRKACG, LIFR, PAK5, MYCN, CCNO, ITGA2, FUT8, IGF1, KMT2C, GNG4, ALKBH3, HGF, GNAQ, RPA3, LTBP1, ASXL1, TRAF7, ITGA9, WNT3, SPOP, HOXA10, PPP2CB, TCF7L1, CD40, PROM1, PRKACB, PPP3CC, BRCA2, FLT1, MAPT, SOX17, MAPK1, RPS6KA5, MLF1, NPM1, COL27A1, STMN1, DLL4, MAPK9, BMP2, IRAK3, H3C2, RPS6KA6, RAC1, TNR, CASP12, MYC, ID4, FZD8, IRAK2, MUTYH, RAC2, SOS1, GADD45B, FANCL, DDIT4, FGFR4, CNTFR, GATA3, BIRC7, SLC4A1AP, IL7R, RAF1, CD14, INHBA, IL11RA, FGFR3, NPM2, CUL1, HHIP, BMP6, CNOT10, POLB, GZMB, CALML6, HDAC4, CACNA2D2, EFNA5, EPOR, E2F5, NFATC1, BAP1, ZNF346, NOTCH1, H3-3A, SHC3, PLA2G4E, FLT3, CD19, PCNA, FN1, MSH2, WNT10A, MAP3K1, FGF22, MAP3K5, TNFRSF10D, GNA11, FOSL1, ETV1, CDC14A, PLAU, POLR2H, GADD45G, IDH1, CACNG1, SMC1A, MECOM, CCNA2, BCL2, PDGFD, BAD, HMGA2, GADD45A, PLCG2, ID1, PLD1, PLA2G5, CDKN2C, PTEN, BID, CDC25C, WNT5A, POLD1, ERCC2, IL12B, IL6, CDC6, IL13RA2, SMO, CSF1R, VEGFC, ALK, COL4A3, FAS, PRLR, PRDM1, MAP2K1, HDAC10, NSD1, CSF3R, PPP3R2, IKBKG, DTX3, WNT16, TGFBR2, CDKN1C, LIF, AMMECR1L, BMP8A, MGMT, ETV7, ZC3H14, BMP7, MED12, CDC14B, IL11, PLA2G2A, COL24A1, IL7, IBSP, COL1A2, MLH1, MAPK12, DDIT3, GPATCH3, ITGA7, GNG7, NUBP1, HELLS, MRPS5, IL22RA1, TLK2, LEPR, DNAJC14, TNFRSF10B, JAK3, GATA2, PAX8, ANGPT1, HDAC2, CACNA1C, SRSF2, TNN, CXXC4, POLE2, ZBTB32, PDGFB, GRIN2A, PPP2R2C, CBLC, POLR2D, PAK3, MCM7, NFKBIZ, AGK, SPP1, IL23R, CHEK2, HMGA1, FANCB, PRMT8, KDM6A, HDAC11, COL5A1, GHR, FGF19, FAAP24, SOS2, DTX1, ITGB7, PIM1, HSPA6, CYLD, IL6R, MLLT3, BRIP1, HRAS, BAX, COL2A1, FLNA, PGF, FGF2, PRKCA, MRM2, HES5, FANCE, BAIAP3, WNT7B, SGK2, PIK3CB, HPGD, IL20RA, PIK3R4, BNIP3, RASGRF2, AKT1, ZBTB16, CACNG4, VHL, FANCC, NGF, OSM, CALML3, NKD1, DKK1, WNT7A, TSLP, HSP90B1, ITGA3, RASA4, PRKCB, MAPK8, SOST, FGF11, HOXA9, SOCS1, STAG2, SHC4, PHF6, PIK3R5, PIK3R3, ITGA6, PPARG, CSF3, RELN, GLI1, TFDP1, BCL2L1, PCK1, IL22RA2, RET, ZKSCAN5, TIAM1, PDGFC, DAXX, MYB, ALKBH2, SFRP1, IL15, BMP4, FGF23, APH1B, AXIN1, SSX1, UBE2T, SPRY4, CACNA1D, WNT4, U2AF1, MAPK3, FANCF, NSD2, FOXO4, RAD52, E2F1, CASP3, RAD21, IL23A, APC, MDM2, RFC3, TSHR, COL4A5, PRKX, COL4A4, TNFRSF10A, IL1R2, BMP5, PPP2R2B, IFNA7, CDC25A, CACNA2D3, CALML5, ACAD9, MAP3K14, WNT2, MSH6, SMAD4, TNFSF10, IL20RB, FZD3, FGF9, BAMBI, ARID1B, SFRP2, PLAT, CIC, NTRK2, DNMT3A, MAPK10, CREB5, COL11A2, CACNB4, COG7, FASLG, DNMT1, RBX1, NSD3, MAP2K6, CCNB1, CASP8, CXCL8, LAMC3, PRL, MMP3, H3C10, PLCB4, MAP3K13, PDGFRA, JAK2, IL12A, NTHL1, IL24, FEN1, H3C8, ETS2, DDX50, SAP130, CACNA2D1, CSF2, TNC, CAPN2, IKBKB, TP53, BIRC3, STAT1, TSPAN7, MMP9, RUNX1T1, CACNA1G, MYD88, FGF20, TGFB3, IL10, TNFRSF10C, PPP3R1, PLA1A, BCOR, LAMA3, SIN3A, FANCG, AXIN2, FGFR1, SHC1, DUSP2, PDGFRB, PRKAR2B, AMH, MFNG, IL3, BMPR1B, POLR2J, THEM4, FGF8, FZD9, FGF1, ENDOG, EFNA1, CCND1, FUBP1, ABL1, RASGRP2, CNOT4, GLI3, FGFR2, SIRT4, RUNX1, PLA2G4F, IFNG, LAMA5, PRKACA, FBXW7, CC2D1B, USP39, CDK2, IDH2, ITGA8, TCF3, XPA, PPP3CA, EFNA3, GRIN1, BRAF, PIK3R1, FST, H2AX, XRCC4, SMARCA4, PRKCG, UBB, CREB3L1, CREB3L3, IL2RB, GSK3B, PRPF38A, PLA2G10, CDKN1B, ITGB4, PAX3, RXRG, PTTG2, FGF7, CCNA1, RRAS2, FOXL2, JUN, NR4A1, CEBPA

Column: 12935_2023_3102_MOESM3_ESM.xlsx-Common_Protein_Genes_Filtered-Gene_Name
Caption: canonical pathways. The nCounter gene expression analysis identified 56 differentially expressed genes (Suppl. File **S1**)  Supplementary Material 3
Genes (24): PRKDC, MCM2, HSP90B1, FUBP1, NASP, FEN1, PCNA, FLNC, SF3A3, MCM5, COL3A1, MSH6, FLNA, PPP2CB, MSH2, PPP2R1A, NPM1, PLAT, HSPA1A, STMN1, SMC3, PRKCG, MCM4, STAT1

Column: 12935_2023_3102_MOESM5_ESM.xlsx-Folha1-Table_RNA_expression_correlation_analysis_between_RKIP_and_the_6_selected_genes_in_3_TCGA_PanCancer_Atlas_Datasets
Caption: levels between RKIP and the six genes cited above (Fig. 5B and Suppl. Table **S2**)  Supplementary Material 5
Genes (7): HSP90B1, COL3A1, SF3B3, FEN1, SF3B1, FUBP1, FLNA
